Paper: PMC10266072
Gene lists read by software from the paper's tables and supplementary files (Rummagene). Names were converted to human gene symbols, whatever the organism studied; row order is not kept.

Column: ijbsv19p2879.nxml--Target
Caption: of market or clinical trials by targeting other cholesterol synthesis genes, such as SQLE, FDFT**1**  The drugs in the market and clinical trials targeting cholesterol synthesis genesHMGCRSQLEFDFT1LSSFDPSCYP51NCT00199264EBP
Genes (7): CYP51A1 EBP FDFT1 FDPS HMGCR LSS SQLE
